Paper: PMC8549347 (part 1 of 7)
Source: Rummagene, which extracts columns of genes from supplementary tables. Genes are given as human symbols even where the study used another organism, and not in the table's order.

Column: 12859_2021_4412_MOESM3_ESM.xlsx-Main-A2M
Caption: estimated parameters were \documentclass[12pt]{minimal} \usepackage{amsmath} \usepackage{wasysym} \usepackage{amsfonts} \usepackage{amssymb} \usepackage{amsbsy} \usepackage{mathrsfs} \usepackage{upgreek} \setlength{\oddsidemargin}{-69pt} \begin{document}$$\gamma = -0.**3**  Additional file 3. A complete list of differentially expressed genes inferred by the t-test, Wilcoxon test, MAST,and their corresponding MRF models
Genes (1470): A4GALT AASS ABCA1 ABCA6 ABCC4 ABCG2 ABHD17C ABHD3 ABHD5 ABL1 ABLIM1 ABTB2 ABTB3 ACACB ACKR3 ACO1 ACOT1 ACOT13 ACOT7 ACOX1 ACP2 ACP5 ACSL3 ACSL4 ACTB ACYP2 ADAM17 ADAM28 ADAMTS17 ADAMTS2 ADAP1 ADCY3 ADCY9 ADGRE2 ADGRG5 ADGRV1 ADIPOR2 ADTRP AFF3 AGPAT4 AGPAT5 AGRP AHNAK AHR AK5 AKAP12 AKAP6 AKR1B1 AKR1C1 AKR1C2 AKR1C3 AKR1D1 ALCAM ALDH1A1 ALDH1A2 ALDH2 ALG13 ALG9 ALK ALOX15B ALOX5AP AMIGO2 AMPD3 AMPH ANGPTL4 ANK2 ANK3 ANKH ANKRD22 ANKRD26 ANKRD28 ANLN ANOS1 ANXA1 ANXA2 AOC3 AP1B1 APBA2 APBB2 APIP APOBEC3A APOBEC3C APOC1 APOE AQP3 AR ARAP2 AREG ARHGAP10 ARHGAP24 ARHGAP31 ARHGAP32 ARHGEF28 ARL4D ARMC8 ARRDC4 ARSG ARSI ASF1B ASPM ASTL ATAD1 ATAD2 ATF3 ATF6 ATF7IP2 ATOSA ATP1B1 ATP1B3 ATP2B4 ATP2C1 ATP6V0D2 AURKA AURKB AUTS2 AVPI1 AXL AZI2 B3GALNT2 BAALC BACH2 BAG3 BAIAP2 BASP1 BATF BBLN BCAR3 BCAS2 BCAT1 BCL11B BCL2 BCL2A1 BCL2L11 BCL7A BCR BEX1 BEX3 BFSP2 BHLHE41 BICDL1 BIRC3 BIRC5 BIRC7 BLK BLOC1S2 BLVRB BMP6 BNC2 BORCS5 BRAT1 BRCA2 BRI3 BSG BTG2 BUB1B C10orf90 C12orf75 C16orf54 C1QA C1QB C1QC C1QTNF1 C1orf21 C2 C5AR2 C8B C9 CA12 CA2 CABLES1 CADM1 CADPS2 CALM3 CAMK1D CAMK2D CAMK4 CAMP CAPG CARD11 CARMIL1 CASS4 CAVIN2 CAVIN3 CBFA2T3 CBLB CCDC138 CCDC18 CCDC181 CCDC30 CCDC83 CCDC88A CCL13 CCL18 CCL2 CCL20 CCL21 CCL22 CCL23 CCL3 CCL4 CCL4L2 CCL5 CCL7 CCNA2 CCNB1 CCNB2 CCND1 CCND2 CCSER1 CD109 CD14 CD163 CD177 CD1A CD1B CD1E CD2 CD207 CD22 CD247 CD274 CD28 CD2AP CD300E CD36 CD3D CD3E CD3G CD59 CD6 CD63 CD69 CD7 CD70 CD74 CD79B CD80 CD83 CD84 CD86 CD8A CD9 CDA CDC14A CDC20 CDC42BPB CDCA3 CDCA8 CDCP1 CDH20 CDH23 CDK1 CDK6 CDKN2A CDKN2C CDKN3 CEACAM8 CEBPD CEMIP CEMIP2 CENPA CENPE CENPF CENPK CENPM CENPO CENPP CENPU CENPW CEP128 CEP44 CEP55 CEP78 CERS4 CERS6 CFAP161 CFAP251 CFD CHAF1A CHCHD10 CHCHD6 CHDH CHI3L1 CHIT1 CHKA CHN2 CHRM3 CHST15 CHSY1 CIRSR CIT CITED2 CKAP2L CKB CKS1B CKS2 CLCN3 CLDN12 CLEC10A CLEC11A CLEC17A CLEC1A CLEC2D CLEC4E CLEC4F CLEC5A CLIC2 CLIC3 CLIC4 CLIP2 CLMB CLNK CLSPN CLU CMC1 CMSS1 CMTM8 CNOT6L CNR1 COL19A1 COL1A1 COL1A2 COL23A1 COL4A2 COL6A1 COL6A2 COLEC12 COMT CORO2A COXFA4L3 CPE CPM CPVL CRABP2 CRADD CREB5 CREG1 CRIM1 CRIP1 CRIP2 CRISPLD2 CRYBG1 CRYM CSF1 CSF2 CSF2RA CSGALNACT1 CST3 CST6 CST7 CSTA CSTB CTAG2 CTH CTLA4 CTNNAL1 CTSA CTSB CTSC CTSG CTSK CTSL CTSW CTSZ CTTN CTTNBP2NL CXADR CXCL1 CXCL13 CXCL2 CXCL5 CXCL8 CXCL9 CXCR3 CYP1B1 CYP20A1 CYP27A1 CYP7B1 CYSLTR2 CYTH3 DAAM2 DAB2 DACH1 DAPK2 DAPP1 DBF4B DBI DBT DCN DDHD1 DDIT3 DDX60L DEFB1 DENND4C DENND5A DEPP1 DGKH DHRS3 DHRS9 DHX34 DIP2C DIXDC1 DLC1 DNAAF1 DNAH2 DNAH5 DNAH6 DNAJA1 DNAJA4 DNAJB1 DNAJB4 DNAJC5B DNASE2 DNASE2B DNM1 DOCK11 DOCK3 DOCK4 DOK7 DOP1B DPYS DRAM1 DST DTNA DTYMK DUSP16 DUSP4 DUSP6 DUT DYSF EBF1 EBI3 ECE1 EDA EDARADD EEIG1 EEPD1 EFNA5 EGLN1 EGR1 EGR2 EIF2AK3 ELANE ELOVL7 EMP1 EMP2 ENPP2 ENPP3 ENTPD7 EPAS1 EPB41L1 EPB41L2 EPB41L4A EPB41L5 EPHB1 EPN2 EPS8 EPSTI1 EREG ERN1 ERO1B ERRFI1 ESR2 ETS1 ETV3 ETV7 EVL EXT1 EZH2 F11 F13A1 F3 FABP3 FABP4 FABP5 FADS1 FADS2 FAIM FAM110B FAM117B FAM13A FAM168A FAM20C FAM3B FAM89A FARP1 FARP2 FBN1 FBP1 FBXL2 FBXO45 FCAR FCER1A FCER2 FCGBP FCGR1A FCGR2B FCGR3A FCHO1 FCHO2 FCHSD2 FCN1 FDFT1 FDX1 FER FGD2 FGD4 FGD5 FGF10 FGF18 FGFBP2 FGFR1 FGL2 FHIP1A FHIP2A FHIT FHL1 FILIP1L FLNB FLT1 FLT3 FLVCR2 FMN1 FMNL2 FN1 FNDC3A FNIP2 FOLR1 FOLR3 FOXK2 FOXO1 FPR2 FRMD4A FRY FSTL3 FTH1 FTL FUCA1 FXR2 FYN G0S2 GADD45A GADD45B GAL GALM GAPDH GART GAS2L3 GAS7 GATA3 GBE1 GBP1 GBP3 GBP5 GCH1 GCHFR GCLC GCLM GCNT2 GDF11 GDF15 GEM GFOD1 GGH GINS2 GIPC1 GJB2 GK GLCCI1 GLDC GLIS3 GLRX GLT1D1 GLUD1 GLUL GM2A GNG11 GNG2 GNG4 GNG7 GNLY GOLIM4 GOLM1 GPA33 GPAT3 GPC4 GPC5 GPC6 GPD1 GPR137B GPR141 GPR183 GPRC5A GPX3 GRAMD1B GRAMD2B GRB10 GRIP2 GRK5 GRN GSN GSTO2 GTF2IRD1 GTSE1 GYS1 GZMA GZMB HAMP HAUS2 HAUS6 HBB HBEGF HCK HDAC9 HEATR5B HECTD1 HELB HERC5 HERPUD1 HES1 HES4 HEXB HEY1 HIP1 HIVEP1 HIVEP2 HK2 HLA-DMB HLA-DPA1 HLA-DPB1 HLA-DQA1 HLA-DQB1 HLA-DQB2 HLA-DRA HLA-DRB1 HLA-DRB5 HMG20B HMGA1 HMGB2 HMGB3 HMGCS1 HMGN2 HMMR HMOX1 HNF1A HOMER1 HOMER2 HOPX HOXA3 HP HPGDS HRH1 HRK HS3ST2 HS3ST3B1 HSD11B1 HSD3B7 HSH2D HSP90AA1 HSP90B1 HSPA1A HSPA5 HSPB1 HSPD1 HSPG2 HSPH1 HTRA1 HTRA4 HYCC1 ICA1 ICOS ID2 ID3 IDH1 IDO1 IER2 IER3 IER5 IFI27 IFI44L IFIT1 IFIT2 IFIT3 IFITM2 IFITM3 IFNG IFNLR1 IFRD1 IFT122 IGF1R IGF2BP2 IGFBP2 IGFBP6 IGLL5 IGSF6 IHO1 IKZF3 IL10 IL12RB1 IL12RB2 IL15 IL17RB IL18R1 IL1A IL1B IL1R1 IL1R2 IL1RAP IL1RN IL21R IL32 IL33R IL6 IL7R INPP5A INPP5F INSIG1 INSR INTS6 IQCN IQGAP3 IRAG2 IRAK2 IRF8 ISG15 ITGA6 ITGA7 ITGAD ITGB1BP1 ITGB3 ITGB5 ITGB8 ITK ITM2A ITM2C ITPKB JADE3 JAKMIP2 JAML JARID2 JCHAIN JMY JUN KANK1 KAZN KCNA2 KCNAB1 KCNE1 KCNIP1 KCNJ15 KCNJ2 KCNMA1 KDM2B KEL KHDRBS3 KIF14 KIF16B KIF18A KLF12 KLHDC8B KLHL14 KLHL15 KLHL25 KLHL29 KLHL6 KLK4 KLRC1 KLRD1 KLRG1 KPNA2 KRT17 KSR1 KYNU LAIR2 LAMB1 LAPTM4B LARGE1 LDHB LDHC LDLR LDLRAD4 LEF1 LGALS1 LGALS2 LGALS3 LGALS3BP LGMN LGR4 LIF LILRB4 LIMA1 LINGO2 LMCD1 LMNA LONRF3 LPAR1 LPAR3 LPL LRCH1 LRIG1 LRPAP1 LRRC23 LRRK2 LSAMP LSP1 LTA4H LTB LTC4S LY6E LYPD3 LYVE1 LYZ MACC1 MAD2L1 MAEL MAFB MALT1 MAML3 MANF MAP3K13 MAP4K4 MAPRE2 MARCKS MARCKSL1 MAST4 MATK MB21D2 MCEMP1 MCF2L2 MCTP2 MDK ME1 MED12L MEF2C MELK MERTK MET MFHAS1 MGAM MGAT3 MGLL MGST1 MGST3 MIS18BP1 MITF MKI67 MLKL MLPH MME MMP10 MMP12 MMP2 MMP7 MMP9 MN1 MND1 MNDA MOB3B MPC2 MPZL3 MRC1 MREG MRPS33 MRPS6 MS4A1 MS4A4A MS4A5 MSLN MSMO1 MSR1 MT1E MT1F MT1G MT1H MT1M MT1X MT2A MTBP MTO1 MTSS1 MUCL1 MX1 MYC MYL6B MYL9 MYLIP MYO1D MYO1E MYOF NAALAD2 NAF1 NAMPT NARS2 NAV1 NAV2 NCALD NCAM1 NCAPH NCEH1 NCF1 NCKAP5 NCKAP5L NCS1 NDC80 NDP NDRG1 NDUFS3 NEBL NEDD4L NEDD9 NEK1 NELFCD NELL2 NET1 NFAM1 NFATC2 NFE2L3 NFIA NFKB1 NFKBIA NFKBID NHSL1 NID1 NKG7 NKX3-1 NLRP3 NMB NNMT NOP10 NPAS2 NPHP4 NPHS1 NR1H3 NR4A1 NR4A3 NRIP1 NRP1 NRP2 NRXN3 NUF2 NUPR1 NUSAP1 OAS1 OASL OFD1 OPN3 OPRK1 ORAI1 OSBPL10 OSBPL11 OSBPL1A OSBPL3 OSBPL8 OSM OTUD1 P2RX1 P2RX7 P2RY8 P3H2 P4HA1 PADI2 PAG1 PAK1 PALD1 PALLD PAM PAPLN PAPOLG PAPSS2 PAQR5 PARP16 PARP8 PAX5 PC PCBP3 PCDH9 PCED1B PCNA PCSK1N PCSK5 PDE3B PDE4D PDE7B PDGFC PDK1 PDK4 PDLIM1 PDLIM4 PEBP1 PELI1 PFAS PFKFB3 PGAP1 PGM1 PHGDH PHLDA1 PHLDA2 PHLDA3 PHLDB2 PHTF1 PID1 PIK3CG PIM2 PKP2 PLA2G4A PLA2G7 PLAC8 PLAC9 PLAU PLBD1 PLCB1 PLCG2 PLD3 PLEK PLEKHA5 PLEKHG1 PLEKHG2 PLEKHO1 PLIN2 PLOD2 PLPP1 PLPP3 PLSCR2 PLTP PLXNA2 PLXNC1 PMAIP1 PMP2 PMP22 POLB POLDIP3 POLE2 POLG2 POLR1F PON2 POSTN PPA1 PPARG PPBP PPIC PPP1R13B PPP1R14C PPP1R16B PPP2R2B PPP2R3A PRAG1 PRC1 PRDM1 PRDX1 PRDX4 PRF1 PRIMPOL PRKAR2B PRKCA PRKX PRMT9 PROC PROCR PRPS2 PRR16 PRSS21 PRSS3 PRXL2A PSAP PSAT1 PSD3 PSME4 PSTPIP2 PTGDS PTGS2 PTMS PTP4A3 PTPN22 PTPRM PTPRS PTTG1 PTX3 PUS10 PVALB PVR QRICH2 RAB11FIP1 RAB13 RAB3A RAB3IL1 RAB7A RAB7B RAD51 RAD51AP1 RALA RALGPS2 RANBP2 RAP1GAP2 RAPGEF2 RAPGEF5 RAPH1 RASAL2 RASGRP3 RASSF8 RBFOX3 RBP4 RCAN2 RDX RECK REEP3 RETN RETREG1 RFTN1 RFX2 RGL1 RGPD1 RGS1 RGS12 RGS13 RGS16 RGS2 RHCG RHOB RHOC RHOH RIGI RIN2 RIPOR2 RMDN3 RMND1 RNASE1 RNASE2 RNASE6 RND3 RNF122 RNF144B RNF175 RNF19B RNLS ROCK2 RPS23 RRAS2 RRM2 RRP12 RSAD2 RSPO3 RTN1 RUBCN RUBCNL RUNX2 RUNX3 RUVBL2 RYR2 S100A10 S100A11 S100A13 S100A16 S100A8 S100A9 S100B S100P SAMD12 SAMD3 SAMD4A SARNP SASH1 SCARB1 SCCPDH SCD SCG5 SCGB1A1 SCGB3A1 SCIN SDC2 SDC4 SDF2L1 SDK1 SDK2 SEC11C SECTM1 SEL1L3 SEMA3C SEMA4A SERPINA1 SERPINB2 SERPINB5 SERPINB9 SERPINE1 SERPINF1 SERPING1 SERPINH1 SESN2 SFMBT1 SFTPA1 SFTPA2 SFTPC SGCD SGIP1 SGK1 SGMS2 SGPP1 SH3BP4 SH3PXD2A SH3PXD2B SH3RF3 SHOX2 SHROOM3 SIGLEC10 SIK2 SIPA1L3 SKAP1 SLA2 SLAMF1 SLAMF7 SLC10A1 SLC12A2 SLC12A8 SLC16A1 SLC16A10 SLC16A6 SLC19A2 SLC19A3 SLC1A3 SLC20A1 SLC25A18 SLC25A37 SLC25A44 SLC27A4 SLC2A1 SLC2A3 SLC31A1 SLC38A1 SLC41A2 SLC47A1 SLC48A1 SLC71A2 SLC7A11 SLC7A8 SLC8A1 SLC8A2 SLC9A7 SMAD3 SMC2 SMOX SMPDL3A SMPDL3B SNAI1 SNAP23 SNAPC1 SNED1 SNRNP25 SNTB1 SNX10 SNX2 SNX9 SOD2 SORBS1 SORT1 SPAG4 SPARC SPATS2L SPC24 SPC25 SPDYA SPOCD1 SPOCK1 SPOCK2 SPON2 SPP1 SPRED1 SPRY1 SPSB1 SPSB2 SPTBN1 SPTBN4 SPTLC3 SQSTM1 SRGAP1 SRGAP2B SRSF12 SSBP2 SSBP3 ST3GAL6 ST6GAL1 ST6GALNAC3 ST8SIA4 STAC STARD13 STAT4 STEAP1 STK38L STMN1 STOM STON1 STON2 STRBP STX3 STXBP2 SUGCT SULF2 SULT1C2 SV2B SVIL SYAP1 SYCP2L SYNGR1 SYNJ2 SYTL2 SYTL3 TACSTD2 TAF4B TANC2 TATDN1 TBC1D2 TBC1D4 TBC1D8 TBC1D9 TBCEL TBX20 TC2N TCEAL9 TCF19 TCF4 TCF7L2 TCL1A TCOF1 TCTN3 TDO2 TDRD3 TDRD6 TEC TENM4 TENT4B TENT5A TESK2 TEX14 TFCP2L1 TFDP2 TFF2 TFPI TFRC TGFBI TGM2 THADA THBD THBS1 THEMIS THRB TIAM1 TIMP1 TIMP3 TINAGL1 TJP1 TJP2 TK1 TKTL1 TLR4 TMEM106C TMEM131L TMEM176A TMEM176B TMEM184C TMEM51 TMEM52B TMSB4X TMT1B TMTC2 TMX4 TNF TNFAIP6 TNFRSF10B TNFRSF10D TNFRSF13B TNFRSF18 TNFRSF21 TNFRSF8 TNFRSF9 TNFSF10 TNFSF14 TNFSF8 TNIP3 TNNI2 TNNT1 TNS3 TOB1 TOMM40 TOP2A TOX2 TPD52 TPPP3 TPST1 TPX2 TRAF1 TRAF3IP3 TREM1 TREM2 TRERF1 TRHDE TRIM69 TROAP TSHZ2 TSPAN15 TSPAN4 TSPO TSPYL2 TTC28 TTC39B TTYH2 TUBA1A TUBB TULP2 TVP23A TXK TXN TXNDC11 TXNDC5 UAP1 UBASH3B UBE2C UBE2T UBTD2 UCHL1 UCK2 UGCG USP2 USP36 USP37 USP53 USP54 USP6NL USPL1 UST UTP6 UVRAG VAMP5 VAT1 VAV2 VAX2 VCAN VCL VDR VGLL3 VIL1 VIM VIPR2 VSIG4 WDFY4 WDR59 WDR74 WWOX XCL1 XCL2 XYLT1 YBX1 YES1 YWHAH ZBTB16 ZBTB2 ZBTB44 ZBTB46 ZBTB7C ZC3H12C ZC3HAV1 ZEB1 ZFAND2A ZFX ZFY ZFYVE16 ZNF10 ZNF331 ZNF704 ZNF804A ZNF891 ZNRF1 ZWINT

Column: 12859_2021_4412_MOESM3_ESM.xlsx-Main_BioGrid-A2M
Genes (1603): A4GALT AASS ABCA1 ABCA6 ABCC4 ABCG2 ABHD17C ABHD3 ABHD5 ABL1 ABLIM1 ABTB2 ABTB3 ACACB ACKR3 ACO1 ACOT1 ACOT13 ACOT7 ACOX1 ACP2 ACP5 ACSL3 ACSL4 ACSM3 ACTB ACYP2 ADAM12 ADAM17 ADAM23 ADAM28 ADAMTS17 ADAMTS2 ADAP1 ADCY3 ADCY9 ADGRB3 ADGRE2 ADGRG5 ADGRV1 ADIPOR2 ADTRP AFDN AFF3 AGPAT4 AGPAT5 AGRP AHNAK AHR AIFM1 AK5 AKAP12 AKAP6 AKR1B1 AKR1C1 AKR1C2 AKR1C3 AKR1D1 ALAS1 ALCAM ALDH1A1 ALDH1A2 ALDH2 ALG13 ALG9 ALK ALOX15B ALOX5AP AMIGO2 AMOTL1 AMPD3 AMPH ANGPTL4 ANK2 ANK3 ANKH ANKRD22 ANKRD26 ANKRD28 ANKRD55 ANLN ANOS1 ANXA1 ANXA2 AOC3 AP1B1 AP1S3 APBA2 APBB2 APIP APLP1 APOBEC3A APOBEC3C APOC1 APOE APOL2 AQP3 AR ARAP2 AREG ARHGAP10 ARHGAP24 ARHGAP31 ARHGAP32 ARHGEF28 ARL4D ARMC8 ARRDC4 ARSG ARSI ASF1B ASGR1 ASPM ASTL ATAD1 ATAD2 ATF3 ATF6 ATF7IP2 ATOSA ATP1B1 ATP1B3 ATP2B4 ATP2C1 ATP6V0D2 AURKA AURKB AUTS2 AVPI1 AXDND1 AXL AZI2 B3GALNT2 BAALC BACH2 BAG3 BAIAP2 BANK1 BASP1 BATF BBLN BCAR3 BCAS2 BCAT1 BCL11A BCL11B BCL2 BCL2A1 BCL2L11 BCL7A BCR BEST1 BEX1 BEX3 BFSP2 BHLHE41 BICDL1 BIRC3 BIRC5 BIRC7 BLK BLOC1S2 BLVRB BMP6 BNC2 BORCS5 BRAT1 BRCA2 BRI3 BRIP1 BSG BTG2 BUB1B C10orf90 C12orf75 C16orf54 C1QA C1QB C1QC C1QTNF1 C1orf21 C2 C5AR2 C8B C9 CA12 CA2 CA8 CABLES1 CADM1 CADPS2 CALB1 CALM3 CAMK1D CAMK2D CAMK4 CAMP CAPG CARD11 CARMIL1 CASS4 CAVIN2 CAVIN3 CBFA2T3 CBLB CCDC138 CCDC144A CCDC18 CCDC181 CCDC30 CCDC80 CCDC83 CCDC88A CCL13 CCL18 CCL2 CCL20 CCL21 CCL22 CCL23 CCL3 CCL4 CCL4L2 CCL5 CCL7 CCNA2 CCNB1 CCNB2 CCND1 CCND2 CCSER1 CD109 CD14 CD163 CD177 CD1A CD1B CD1E CD2 CD207 CD22 CD226 CD247 CD274 CD28 CD2AP CD300E CD36 CD3D CD3E CD3G CD59 CD6 CD63 CD69 CD7 CD70 CD74 CD79A CD79B CD80 CD83 CD84 CD86 CD8A CD9 CDA CDC14A CDC20 CDC25C CDC42BPB CDCA3 CDCA5 CDCA8 CDCP1 CDH1 CDH20 CDH23 CDK1 CDK6 CDKN2A CDKN2C CDKN3 CDT1 CEACAM8 CEBPD CEMIP CEMIP2 CENPA CENPE CENPF CENPK CENPM CENPO CENPP CENPU CENPW CEP128 CEP44 CEP55 CEP78 CERS4 CERS6 CFAP161 CFAP251 CFD CHAF1A CHCHD10 CHCHD6 CHDH CHI3L1 CHIT1 CHKA CHN1 CHN2 CHRM3 CHST15 CHSY1 CIRSR CIT CITED2 CKAP2L CKB CKS1B CKS2 CLCN3 CLDN12 CLEC10A CLEC11A CLEC17A CLEC1A CLEC2D CLEC4E CLEC4F CLEC5A CLIC2 CLIC3 CLIC4 CLIP2 CLMB CLNK CLSPN CLU CMC1 CMSS1 CMTM8 CNOT6L CNR1 COL19A1 COL1A1 COL1A2 COL23A1 COL4A2 COL6A1 COL6A2 COLEC12 COMT CORO2A COXFA4L3 CPE CPM CPVL CRABP2 CRADD CREB5 CREG1 CRIM1 CRIP1 CRIP2 CRISPLD2 CRYAB CRYBG1 CRYM CSF1 CSF2 CSF2RA CSGALNACT1 CST3 CST6 CST7 CSTA CSTB CTAG2 CTH CTLA4 CTNNAL1 CTSA CTSB CTSC CTSG CTSK CTSL CTSW CTSZ CTTN CTTNBP2NL CXADR CXCL1 CXCL13 CXCL14 CXCL2 CXCL5 CXCL8 CXCL9 CXCR3 CYB5A CYP1B1 CYP20A1 CYP27A1 CYP7B1 CYSLTR2 CYTH3 DAAM2 DAB2 DACH1 DAPK2 DAPP1 DBF4B DBI DBT DCN DDHD1 DDIT3 DDX60L DEFB1 DENND4C DENND5A DEPP1 DGKH DHRS3 DHRS9 DHX33 DHX34 DIAPH3 DIP2C DIXDC1 DLC1 DNAAF1 DNAH2 DNAH5 DNAH6 DNAJA1 DNAJA4 DNAJB1 DNAJB4 DNAJC5B DNASE2 DNASE2B DNM1 DNMBP DOCK11 DOCK3 DOCK4 DOK7 DOP1B DPF3 DPP4 DPYS DPYSL3 DRAM1 DSCAML1 DST DTNA DTYMK DUSP16 DUSP4 DUSP6 DUT DYSF E2F1 E2F8 EBF1 EBI3 ECE1 EDA EDARADD EEIG1 EEPD1 EFNA5 EGLN1 EGR1 EGR2 EIF2AK3 EIF4A3 ELANE ELOVL7 EML6 EMP1 EMP2 ENOX1 ENPP2 ENPP3 ENTPD7 EPAS1 EPB41L1 EPB41L2 EPB41L4A EPB41L5 EPHB1 EPHX2 EPN2 EPS8 EPSTI1 EREG ERN1 ERO1B ERRFI1 ESCO2 ESR2 ETS1 ETV3 ETV7 EVL EXT1 EZH2 F11 F13A1 F3 FABP3 FABP4 FABP5 FADS1 FADS2 FAIM FAM110B FAM111B FAM117B FAM13A FAM168A FAM20C FAM3B FAM89A FARP1 FARP2 FBLIM1 FBN1 FBP1 FBXL2 FBXO32 FBXO45 FCAR FCER1A FCER2 FCGBP FCGR1A FCGR2B FCGR3A FCHO1 FCHO2 FCHSD2 FCN1 FDFT1 FDX1 FER FERMT2 FGD2 FGD4 FGD5 FGF10 FGF13 FGF18 FGFBP2 FGFR1 FGL2 FHIP1A FHIP2A FHIT FHL1 FILIP1L FLNB FLT1 FLT3 FLVCR2 FMN1 FMNL2 FN1 FNDC3A FNIP2 FOLR1 FOLR3 FOXK2 FOXO1 FPR2 FRMD4A FRY FSTL3 FTH1 FTL FUCA1 FXR2 FYN G0S2 GAB1 GADD45A GADD45B GAL GALM GAPDH GART GAS2L3 GAS7 GATA3 GBE1 GBP1 GBP3 GBP5 GCH1 GCHFR GCLC GCLM GCNT2 GCSAM GDA GDF11 GDF15 GEM GFOD1 GGH GINS2 GIPC1 GJB2 GK GLCCI1 GLDC GLIS3 GLRX GLT1D1 GLUD1 GLUL GM2A GNAO1 GNG11 GNG2 GNG4 GNG7 GNLY GOLIM4 GOLM1 GPA33 GPAT3 GPC4 GPC5 GPC6 GPD1 GPR137B GPR141 GPR183 GPRC5A GPX3 GRAMD1B GRAMD2B GRB10 GRIP2 GRK5 GRN GSN GSTO2 GTF2IRD1 GTSE1 GYS1 GZMA GZMB HAMP HAUS2 HAUS6 HBA1 HBB HBEGF HCK HDAC9 HEATR5B HECTD1 HELB HERC5 HERPUD1 HES1 HES4 HEXB HEY1 HIP1 HIVEP1 HIVEP2 HK2 HLA-DMB HLA-DPA1 HLA-DPB1 HLA-DQA1 HLA-DQB1 HLA-DQB2 HLA-DRA HLA-DRB1 HLA-DRB5 HMG20B HMGA1 HMGB2 HMGB3 HMGCS1 HMGN2 HMMR HMOX1 HNF1A HOMER1 HOMER2 HOPX HOXA3 HP HPGDS HRH1 HRK HS3ST2 HS3ST3B1 HSD11B1 HSD3B7 HSH2D HSP90AA1 HSP90B1 HSPA1A HSPA5 HSPB1 HSPD1 HSPG2 HSPH1 HTRA1 HTRA4 HYCC1 ICA1 ICOS ID2 ID3 IDH1 IDO1 IER2 IER3 IER5 IFI27 IFI44L IFIT1 IFIT2 IFIT3 IFITM2 IFITM3 IFNG IFNLR1 IFRD1 IFT122 IGF1R IGF2BP2 IGFBP2 IGFBP6 IGLL5 IGSF6 IHO1 IKZF2 IKZF3 IL10 IL12RB1 IL12RB2 IL15 IL17RB IL18R1 IL1A IL1B IL1R1 IL1R2 IL1RAP IL1RN IL21R IL32 IL33R IL6 IL7R INPP5A INPP5F INSIG1 INSR INTS6 IQCN IQGAP3 IRAG2 IRAK2 IRF4 IRF8 ISG15 ITGA6 ITGA7 ITGAD ITGB1BP1 ITGB3 ITGB4 ITGB5 ITGB8 ITK ITM2A ITM2C ITPKB JADE3 JAKMIP2 JAML JARID2 JCHAIN JMY JSRP1 JUN KANK1 KAZN KCNA2 KCNAB1 KCNE1 KCNIP1 KCNJ15 KCNJ2 KCNMA1 KDM2B KEL KHDRBS3 KIF14 KIF16B KIF18A KIF18B KIF20A KIF26B KIF2C KIR2DL4 KIR3DL1 KLF12 KLHDC8B KLHL14 KLHL15 KLHL25 KLHL29 KLHL6 KLK4 KLRC1 KLRC2 KLRD1 KLRG1 KNL1 KPNA2 KRT17 KSR1 KYNU LAIR2 LAMB1 LAPTM4B LARGE1 LDHB LDHC LDLR LDLRAD4 LEF1 LGALS1 LGALS2 LGALS3 LGALS3BP LGMN LGR4 LIF LILRB4 LIMA1 LINGO2 LMCD1 LMNA LONRF3 LPAR1 LPAR3 LPL LRCH1 LRIG1 LRPAP1 LRRC23 LRRK2 LSAMP LSP1 LTA4H LTB LTC4S LY6E LYPD3 LYVE1 LYZ LZTS1 MACC1 MAD2L1 MAEL MAFB MALT1 MAML3 MANF MAOB MAP3K13 MAP3K7CL MAP4K4 MAP7D2 MAPRE2 MARCKS MARCKSL1 MAST4 MATK MB21D2 MCEMP1 MCF2L2 MCM7 MCTP2 MDC1 MDK MDM2 ME1 MED12L MEF2C MELK MERTK MET MFHAS1 MGAM MGAT3 MGLL MGST1 MGST3 MIS18BP1 MITF MKI67 MLKL MLPH MME MMP1 MMP10 MMP12 MMP2 MMP7 MMP9 MN1 MND1 MNDA MOB1B MOB3B MPC2 MPZL3 MRC1 MREG MRPS33 MRPS6 MS4A1 MS4A4A MS4A5 MSLN MSMO1 MSR1 MT1E MT1F MT1G MT1H MT1M MT1X MT2A MTBP MTO1 MTSS1 MUCL1 MX1 MXD3 MYBL1 MYBL2 MYC MYL6B MYL9 MYLIP MYO1D MYO1E MYO6 MYOF MYOM2 NAALAD2 NAF1 NAMPT NARS2 NAV1 NAV2 NCALD NCAM1 NCAM2 NCAPH NCEH1 NCF1 NCKAP5 NCKAP5L NCS1 NDC80 NDP NDRG1 NDUFS3 NEBL NEDD4L NEDD9 NEFL NEK1 NEK2 NELFCD NELL2 NET1 NFAM1 NFATC2 NFE2L3 NFIA NFKB1 NFKBIA NFKBID NHSL1 NID1 NKD1 NKG7 NKX3-1 NLRP3 NMB NNMT NOP10 NPAS2 NPHP4 NPHS1 NR1H3 NR4A1 NR4A3 NRIP1 NRN1 NRP1 NRP2 NRXN3 NTRK2 NUF2 NUPR1 NUSAP1 OAS1 OASL OFD1 OPN3 OPRK1 ORAI1 OSBPL10 OSBPL11 OSBPL1A OSBPL3 OSBPL8 OSM OTUD1 P2RX1 P2RX7 P2RY14 P2RY8 P3H2 P4HA1 PADI2 PADI4 PAG1 PAK1 PALD1 PALLD PAM PAPLN PAPOLG PAPSS2 PAQR5 PARP16 PARP8 PAX5 PBX4 PC PCBP3 PCDH9 PCED1B PCNA PCSK1N PCSK5 PDE3B PDE4D PDE7B PDGFC PDK1 PDK4 PDLIM1 PDLIM4 PEBP1 PEBP4 PELI1 PFAS PFKFB3 PGAP1 PGM1 PHGDH PHLDA1 PHLDA2 PHLDA3 PHLDB2 PHTF1 PID1 PIF1 PIK3CG PIM2 PIMREG PKD2L1 PKP2 PLA2G4A PLA2G7 PLAC8 PLAC9 PLAU PLBD1 PLCB1 PLCG2 PLD3 PLEK PLEKHA5 PLEKHG1 PLEKHG2 PLEKHO1 PLIN2 PLK1 PLOD2 PLPP1 PLPP3 PLSCR2 PLTP PLXNA2 PLXNC1 PMAIP1 PMP2 PMP22 POLB POLDIP3 POLE2 POLG2 POLR1F PON2 POSTN POU2AF1 PPA1 PPARG PPBP PPIC PPP1R13B PPP1R14A PPP1R14C PPP1R16B PPP2R2B PPP2R3A PRAG1 PRC1 PRDM1 PRDX1 PRDX4 PRF1 PRIMPOL PRKAR2B PRKCA PRKCG PRKX PRMT9 PROC PROCR PRPS2 PRPSAP2 PRR11 PRR16 PRSS21 PRSS3 PRXL2A PSAP PSAT1 PSD3 PSME4 PSTPIP2 PTGDS PTGS2 PTMS PTP4A3 PTPN13 PTPN22 PTPRM PTPRS PTTG1 PTX3 PUS10 PVALB PVR QRICH2 RAB11FIP1 RAB13 RAB3A RAB3IL1 RAB7A RAB7B RAD51 RAD51AP1 RALA RALGPS2 RAMP1 RANBP2 RAP1GAP2 RAPGEF2 RAPGEF5 RAPH1 RASAL2 RASGRP3 RASSF8 RBFOX3 RBP4 RCAN2 RDX RECK REEP3 RETN RETREG1 RFTN1 RFX2 RGL1 RGPD1 RGS1 RGS12 RGS13 RGS16 RGS2 RGS20 RHCG RHEX RHOB RHOC RHOH RIGI RIN2 RIPOR2 RMDN3 RMND1 RNASE1 RNASE2 RNASE6 RND3 RNF122 RNF125 RNF144B RNF175 RNF19B RNLS ROCK2 RPS23 RRAS2 RRM2 RRP12 RSAD2 RSPO3 RTN1 RUBCN RUBCNL RUNX2 RUNX3 RUVBL2 RYR2 S100A10 S100A11 S100A13 S100A16 S100A8 S100A9 S100B S100P SAMD12 SAMD3 SAMD4A SARNP SASH1 SCARB1 SCCPDH SCD SCG5 SCGB1A1 SCGB3A1 SCIN SDC2 SDC4 SDF2L1 SDK1 SDK2 SEC11C SECTM1 SEL1L3 SEMA3C SEMA4A SERPINA1 SERPINB10 SERPINB2 SERPINB5 SERPINB9 SERPINE1 SERPINF1 SERPING1 SERPINH1 SESN2 SFMBT1 SFTPA1 SFTPA2 SFTPC SGCD SGIP1 SGK1 SGMS2 SGPP1 SH2D1B SH3BP4 SH3PXD2A SH3PXD2B SH3RF3 SHCBP1 SHOX2 SHROOM3 SIGLEC10 SIK2 SIPA1L3 SKAP1 SLA2 SLAMF1 SLAMF7 SLC10A1 SLC12A2 SLC12A8 SLC16A1 SLC16A10 SLC16A6 SLC19A2 SLC19A3 SLC1A3 SLC20A1 SLC22A23 SLC25A18 SLC25A37 SLC25A44 SLC27A4 SLC2A1 SLC2A3 SLC31A1 SLC38A1 SLC41A2 SLC47A1 SLC48A1 SLC71A2 SLC7A11 SLC7A8 SLC8A1 SLC8A2 SLC9A1 SLC9A7 SLCO5A1 SMAD3 SMC2 SMOX SMPDL3A SMPDL3B SNAI1 SNAP23 SNAPC1 SNED1 SNRNP25 SNTB1 SNX10 SNX2 SNX9 SOD2 SORBS1 SORT1 SOX5 SPAG4 SPARC SPATS2L SPC24 SPC25 SPDYA SPECC1 SPOCD1 SPOCK1 SPOCK2 SPON2 SPP1 SPRED1 SPRY1 SPSB1 SPSB2 SPTBN1 SPTBN4 SPTLC3 SQSTM1 SRGAP1 SRGAP2B SRSF12 SSBP2 SSBP3 ST3GAL6 ST6GAL1 ST6GALNAC3 ST8SIA4 STAC STARD13 STAT4 STEAP1 STK38L STMN1 STOM STON1 STON2 STRBP STX3 STXBP2 SUGCT SULF2 SULT1C2 SV2B SVIL SYAP1 SYCP2L SYNGR1 SYNJ2 SYTL2 SYTL3 TACSTD2 TAF4B TANC2 TATDN1 TBC1D2 TBC1D4 TBC1D8 TBC1D9 TBCEL TBX20 TC2N TCEAL9 TCF19 TCF4 TCF7L2 TCL1A TCOF1 TCTN3 TDO2 TDRD3 TDRD6 TEC TENM4 TENT4B TENT5A TENT5C TESK2 TEX14 TFCP2L1 TFDP2 TFF2 TFPI TFRC TGFB2 TGFBI TGM2 THADA THBD THBS1 THEMIS THRB TIAM1 TIMP1 TIMP3 TINAGL1 TJP1 TJP2 TK1 TKTL1 TLR4 TMC5 TMEM106C TMEM131L TMEM176A TMEM176B TMEM184C TMEM232 TMEM51 TMEM52B TMSB4X TMT1B TMTC2 TMX4 TNF TNFAIP6 TNFRSF10B TNFRSF10D TNFRSF13B TNFRSF18 TNFRSF21 TNFRSF8 TNFRSF9 TNFSF10 TNFSF14 TNFSF8 TNIK TNIP3 TNNI2 TNNT1 TNS3 TOB1 TOMM40 TOP2A TOX TOX2 TPD52 TPM2 TPPP3 TPST1 TPX2 TRAF1 TRAF3IP3 TREM1 TREM2 TRERF1 TRHDE TRIM69 TRIM72 TROAP TSC22D1 TSHZ2 TSPAN15 TSPAN4 TSPAN5 TSPO TSPYL2 TTC28 TTC39B TTYH2 TUBA1A TUBB TULP2 TVP23A TXK TXLNB TXN TXNDC11 TXNDC16 TXNDC5 TYMS UAP1 UBASH3B UBE2C UBE2T UBTD2 UCHL1 UCK2 UGCG USP13 USP2 USP36 USP37 USP53 USP54 USP6NL USPL1 UST UTP6 UVRAG VAMP5 VAT1 VAV2 VAX2 VCAM1 VCAN VCL VDR VGLL3 VIL1 VIM VIPR2 VSIG4 VSNL1 WDFY4 WDR59 WDR74 WIPI2 WWOX XCL1 XCL2 XYLT1 YBX1 YES1 YWHAH ZBTB16 ZBTB2 ZBTB44 ZBTB46 ZBTB7C ZC3H12C ZC3H3 ZC3HAV1 ZEB1 ZFAND2A ZFX ZFY ZFYVE16 ZNF10 ZNF331 ZNF608 ZNF704 ZNF804A ZNF891 ZNRF1 ZWINT
